Paper: PMC3792714
Gene lists read by software from the paper's tables and supplementary files (Rummagene). Names were converted to human gene symbols, whatever the organism studied; row order is not kept.

Column: v1.xml-Table_2-Gene
Genes (6): APOBEC3B APOBEC3C APOBEC3A APOBEC3H APOBEC3F APOBEC3G
